Paper: PMC12294318
Gene lists read by software from the paper's tables and supplementary files (Rummagene). Names were converted to human gene symbols, whatever the organism studied; row order is not kept.

Column: genes-16-00807.nxml-Table_2-Unnamed_1
Genes (8): AHR, ATL3, ECSIT, GCOM1, NXPH2, RCN3, SLC38A10, TYR
